Paper: PMC13738803
Gene lists read by software from the paper's tables and supplementary files (Rummagene). Names were converted to human gene symbols, whatever the organism studied; row order is not kept.

Column: v1.xml-Table_2-Gene_h
Genes (29): ABCC5, BASP1, BCAP31, CD38, EPPK1, FZD6, GABRE, HOXC6, MMP3, MRPL32, MRPL47, NACC2, NMB, PFN2, PSRC1, RASSF6, RMI1, RPA1, RPN1, S100A7A, SLC39A4, SNAPC1, SPP1, TCEAL1, TFRC, TMEM37, TUBB3, WDR72, WIPI1

Column: v1.xml-Table_2-Gene_k
Genes (28): ACADVL, ANO10, BEX4, C2orf76, CDH5, CNNM4, COBL, DCT, DCTN3, GCHFR, GPX3, IL11RA, ISOC2, KPNA4, PDCD6, PDHB, PHYH, PITPNA, PLGRKT, PRSS3, RBP7, RELN, ROR1, SMIM5, SRPX, SYNE3, TMED1, TYRP1
